Paper: PMC12874425
Gene lists read by software from the paper's tables and supplementary files (Rummagene). Names were converted to human gene symbols, whatever the organism studied; row order is not kept.

Column: mmc1.xlsx-CTL_LPS_vs_CTL_SLPS-Symbol
Genes (11): GPD1, IL18BP, IL1R2, PDCD1LG2, S100A12, SAMHD1, SLC13A1, SLC25A13, SLC25A15, SLC5A12, ZPLD1

Column: mmc1.xlsx-AT_LPS_vs_AT_SLPS-Symbol
Genes (49): AK2, AMFR, ANXA1, AP1S3, ARV1, ATP11C, BACE1, CKB, CMPK1, CRY2, DOLK, ERLIN1, ERLIN2, FDPS, GPCPD1, GUCY2C, HK1, ITCH, KDSR, LPCAT3, MAGT1, MEF2C, MMGT1, MOGAT1, NADK, NAPEPLD, PANK3, PER2, PGAP2, PGD, PGM3, PIGH, PIGM, PIGU, PLA2G10, PLPP2, RNF114, RNF14, SASH3, SMPD3, SUCLG2, TALDO1, TMBIM1, TMCO1, TPI1, TPK1, VEGFC, ZDHHC6, ZDHHC9

Column: mmc1.xlsx-EM_COMUM-UP-regulated
Genes (8): ACOT12, CHRDL2, DNASE1L3, IL4I1, MFN1, MMP7, PI3, SLC6A14

Column: mmc1.xlsx-KEGG-Symbol
Genes (18): ACP2, AP1S3, AP4S1, ASAH1, ATP6V0C, CD164, CD63, CLTC, GNS, GPX4, GUSB, HYAL1, PGAP2, PGAP3, PIGH, PIGM, PIGU, PTGR1
